Gene lists read by software from the paper's tables and supplementary files (Rummagene). Names were converted to human gene symbols, whatever the organism studied; row order is not kept.

Genes (26): GBP4 IFI27 BATF2 ISG15 ANKRD22 TIMM10 OSBPL10 CASP5 FAM13A ETV7 IFI44L C1QB CXCL10 IDO1 FCGR1A IFIT3 HOOK1 EPSTI1 IFIT1 IFI44 RSAD2 CEACAM1 GBP5 KLF12 RTP4 GBP1
Column: idr-15-35.nxml--Gene_Symbol
Caption: by RStudio software, and the conditions: adjusted p value <0.05 and |log2 FC| >1 (**Table 1**)  Differentially Expressed GenesUp-regulated genesBATF2ANKRD22FCGR1CPFCGR1AFCGR1BC1QBRSAD2GBP5EPSTI1CARD17IFIT3GBP1ISG15IDO1RTP4CXCL10CASP5IFI27CEACAM1ETV7IFIT1IFI44GBP4TIMM10IFI44LDown regulated genesKLF12HOOK1OSBPL10RNA5S9FAM13A

Paper: PMC8749771
